Source: Rummagene, which extracts columns of genes from supplementary tables. Genes are given as human symbols even where the study used another organism, and not in the table's order.

Genes (5): CRHR1, CLPS, ANKRD36, LRRIQ3, DPY19L2
Column: v1.xml-Table_3-Genes

Paper: PMC4568308
